Paper: PMC9219830
Gene lists read by software from the paper's tables and supplementary files (Rummagene). Names were converted to human gene symbols, whatever the organism studied; row order is not kept.

Column: biomedicines-10-01335.nxml--Formulation
Caption: 3D printing tablets were fitted into four kinetics models, zero-order, first-order, Higuchi, and Korsmeyer–Peppas, **Table 11**  Parameters of release kinetics for several modelsF1F2F3F6F7F8
Genes (5): ATP5PF, F2, F3, F7, F8
